Gene lists read by software from the paper's tables and supplementary files (Rummagene). Names were converted to human gene symbols, whatever the organism studied; row order is not kept.

Genes (24): AOX1, ATF4, ATP2A3, CCN2, CCNA2, CDH23, CHAC1, COPZ2, DIAPH3, ERRFI1, H1-5, H2AC14, H3C7, KLF10, MKI67, MTHFD2, PDGFRB, PLK1, POLR1C, PPIL2, RRM2, SFRP5, SLC7A5, STC2
Column: 41598_2025_88902_MOESM1_ESM.pdf-0-Unnamed_0

Genes (31): ANLN, ASPM, CDC20, CDC6, CDH23, DLGAP5, DTL, FAM111B, FERMT1, FOXM1, H1-5, HELLS, IL33R, KIF23, KIF4A, LMNB1, MMP24, MYBL2, NCAPG, NEGR1, NUSAP1, PLK1, PRC1, RGS4, SHCBP1, TCF19, TK1, TOP2A, TPX2, UHRF1, WDR62
Column: 41598_2025_88902_MOESM1_ESM.pdf-1-PRR11

Genes (31): ANTXR1, ATP2A3, CDC45, CHEK1, CSRP2, DKK2, ENTPD2, FBXO36, FUT8, GABBR2, GNB5, GPR37, H2AC14, HJURP, ID1, IL1R1, INHBA, ITGBL1, KRT7, LOX, MCM5, MELK, MT1E, PDGFRB, RACGAP1, SERPINB2, SFRP5, SPOCK1, SULT1B1, TMOD1, TYMS
Column: 41598_2025_88902_MOESM1_ESM.pdf-2-HMCN1

Genes (30): AKR1C3, ALPK3, ARHGEF5, CCL2, CD180, CD34, COX7A1, DENND11, DEPP1, EMCN, FABP3, FBXL6, HMOX1, IL32, INSR, IRAK2, KCNN3, NQO1, OSBP2, PLA2G4C, PTP4A3, PYCR1, PZP, QPCTL, RCN3, SCD, SLC7A11, SLC7A5, UCHL1, ZNF366
Column: 41598_2025_88902_MOESM1_ESM.pdf-3-SGIP1

Genes (20): A2M, ABCC3, ADA2, ADGRF5, CCL1, CCL2, CD180, CEBPB, CHAC1, FABP4, FBXL6, INSR, MMP28, OSBP2, PSAT1, PZP, SLC7A5, STC2, UCHL1, VCAM1
Column: 41598_2025_88902_MOESM1_ESM.pdf-4-ALDH3A1

Genes (31): ACP5, ARHGEF1, ARHGEF5, ARRDC2, ATF4, CAMK1D, CAPN3, COX7A1, DEPP1, DUSP10, FABP3, GABBR1, ICAM1, INHBB, IRAK2, JUNB, KCNN3, KIAA1217, LONRF3, MTHFD2, MXD1, NFATC4, NOTCH4, OPALIN, PINLYP, PLA2G4C, PLEKHM3, PTCH1, PTGS2, RIPK3, ZNF366
Column: 41598_2025_88902_MOESM1_ESM.pdf-5-ERRFI1

Genes (28): ALDH3A1, AP1S2, AP3M2, CD34, CDCP2, CDKN2A, CMKLR1, DENND11, DIPK2A, DLL4, DNMT3A, EI24, F2RL3, GJA5, H2AC14, H3C7, HECW2, HID1, KLF6, KLHDC8B, NAPRT, NDUFAF7, SLC7A11, SPSB1, TP53INP2, TPCN1, TRIB1, UNC5B
Column: 41598_2025_88902_MOESM1_ESM.pdf-6-IL32

Genes (27): ANLN, AOX1, CA8, CD47, CHEK1, DKK2, ELOVL6, FAM111B, FBXO36, GAMT, GPR37, HSD17B2, KIF23, KIF4A, MESD, MKI67, MLEC, NUSAP1, PCDH10, PLK1, RGS4, RRM2, SEMA3D, SNRPD1, SRPRB, TMT1A, UHRF1
Column: 41598_2025_88902_MOESM1_ESM.pdf-7-CACYBP

Genes (32): ADAMTS4, ADGRL2, ADTRP, ATF7IP, CDC20, COA7, CYP1B1, DDR2, DIP2C, E2F7, EBF3, FABP4, HTR1D, HTR2B, ID2, KCNMB4, MATN2, MEOX2, NXN, OGDH, PLXNB3, PRUNE2, PSG4, PZP, SDC2, SIRT6, SLC43A2, SPARCL1, TSPAN15, TUSC3, VASH1, ZNF257
Column: 41598_2025_88902_MOESM1_ESM.pdf-8-IL1B

Genes (31): ADA2, ADGRF5, CCND2, CD40, EDNRB, ENTPD1, FBXL5, GFOD1, GJA5, GNA14, H2BC14, HAPLN3, IFIH1, IL33, IL33R, LGALS9, PLEK2, PLTP, POSTN, PROX1, PRTFDC1, PTGIS, RAMP2, SAMD12, SELL, SELP, SLC26A4, SLC40A1, SULT1C4, WDHD1, ZSCAN31
Column: 41598_2025_88902_MOESM1_ESM.pdf-9-CFH

Genes (27): ADAMTS1, ADGRL2, ADTRP, AQP1, CHEK1, CLDN11, COL1A2, CRIP1, CRISPLD1, CYP1B1, DIXDC1, GPNMB, HSD17B2, HTR1D, ID2, IL1B, ITPR3, MEOX2, MT1E, NOSTRIN, PITPNC1, PLEKHA6, PRKCZ, PSG4, RAB3B, SLCO2B1, SPARCL1
Column: 41598_2025_88902_MOESM1_ESM.pdf-10-ABCG2

Genes (30): ATF7IP, CD200, CD34, CFH, COL5A2, CYP4V2, FARS2, FASTKD1, FUZ, GFOD1, HAPLN3, HTRA3, IFIH1, LGALS9, LXN, NXN, OSBP2, PDE4B, PIGO, PTCH1, PZP, RGCC, SLC38A5, SLC39A11, SMAD1, SPRY1, ST8SIA4, TTC13, UBA6, ZNF189
Column: 41598_2025_88902_MOESM1_ESM.pdf-11-SLC6A6

Genes (31): A2M, ACYP2, ADA2, ADAMTS4, APOD, AQP1, BCL2L11, CHRNB1, CLDN7, CORO2B, CTSK, DENND6B, ENTPD1, FABP4, FBXL5, FHIT, FRRS1, GPNMB, IL33, PCDH12, PLTP, PTHLH, QNG1, RAMP2, SAMD12, SELL, SLCO2B1, SULT1C4, TNFSF10, VASH1, ZSCAN31
Column: 41598_2025_88902_MOESM1_ESM.pdf-12-COLEC12

Genes (10): ADPRH, BCL2L11, CCND2, CHRNA1, COL1A2, KIT, PKHD1L1, SELP, TRPM3, VLDLR
Column: 41598_2025_88902_MOESM1_ESM.pdf-13-ADGRF5

Paper: PMC11805971
